Paper: PMC11338833
Source: Rummagene, which extracts columns of genes from supplementary tables. Genes are given as human symbols even where the study used another organism, and not in the table's order.

Column: 41586_2024_7681_MOESM1_ESM.pdf-6-Name
Genes (14): ATP5PF, CD1A, CD1C, CD1D, F10, F11, F12, F2, F3, F5, F7, F8, F9, GPR17
